Gene lists read by software from the paper's tables and supplementary files (Rummagene). Names were converted to human gene symbols, whatever the organism studied; row order is not kept.

Genes (19): FAU HTR1E PSMD1 RPS13 RPS15 RPS16 RPS17 RPS18 RPS19 RPS20 RPS21 RPS23 RPS24 RPS25 RPS26 RPS27 RPS28 RPS29 RPS5
Column: ADVS-12-2411021-s001.pdf-27-Unnamed_0

Paper: PMC11775522
